Paper: PMC11685538
Gene lists read by software from the paper's tables and supplementary files (Rummagene). Names were converted to human gene symbols, whatever the organism studied; row order is not kept.

Column: 41467_2024_55084_MOESM4_ESM.xlsx-Figure_2-2_12
Genes (34): IL6 IL10 IL9 CD40 CSF3 TIMP1 IL2 VEGFA SELP IGFBP5 IGFBP3 CXCL9 IL5 KITLG CXCL16 PF4 SELL TNFSF8 IL17A CCL17 CCL5 CALCA TPO CCL27 IL4 IL13 CCL20 IGFBP6 CXCL13 CCL2 IL3 CCL25 AXL CCL19
